Paper: PMC10172868
Gene lists read by software from the paper's tables and supplementary files (Rummagene). Names were converted to human gene symbols, whatever the organism studied; row order is not kept.

Column: main.nxml--Variant
Genes (10): APC, ASXL1, ATM, CARD11, CHEK2, DNMT3A, NOTCH1, SPEN, TET2, TP53

Column: BLOODA_ADV-2022-008521-mmc1.xlsx-g3_alt-new-Clonal_hematopoiesis_detected
Caption: Supplemental File 1
Genes (19): APC, ASXL1, ATM, BRCA2, CARD11, CHEK2, DNMT3A, IDH2, KRAS, MLH1, MPL, NOTCH1, PMS2, POLE, PPM1D, SPEN, SRSF2, TET2, TP53
